Source: Rummagene, which extracts columns of genes from supplementary tables. Genes are given as human symbols even where the study used another organism, and not in the table's order.

Genes (215): DNER, IL1R2, AXL, CPB1, IL10, SCGB3A2, CCL13, TGM2, OSM, RETN, SPON2, TNFRSF1B, SLAMF1, NGF, IL1R1, IL6R, COL1A1, TNFSF12, CPA1, KITLG, CTSZ, CNTN1, PGLYRP1, ICAM2, CASP3, PDCD1LG2, CD4, LEP, PLAUR, IL2RB, CDH5, HAO1, IGFBP1, KLK6, SFTPD, MPO, CXCL5, ADM, CCL16, PGF, GDNF, ANGPT1, PARP1, CD40LG, EGFR, IL16, LIFR, HGF, IL27, IGFBP7, CCL15, FABP4, ADA, TNFSF13B, PECAM1, SELPLG, SELE, CSTB, GP6, HMOX1, IFNG, MMP10, ARTN, CXCL6, CD5, EPHB4, TF, DLK1, TRRAP, PAPPA, VEGFA, TNFSF10, IL6, TNFSF11, CCL4, ITGB2, NPPB, IL4R, GDF15, FGF19, CD93, MMP3, MMP7, TNFRSF13B, TFPI, IKBKG, TNFRSF11A, LIF, CCL7, CCL24, AXIN1, CD6, IL17RA, SERPINA12, CD8A, IL10RB, LPL, PI3, S100A12, ADAMTS13, STK4, CCL8, SORT1, CTSD, DECR1, NTF3, CCL3, NRTN, SIRT2, CTRC, MARCO, CST5, CD40, LTBR, TSLP, CD163, TNF, IL5, SPP1, CXCL1, AGRP, SPON1, CCL23, CD244, SOD2, TGFA, PRSS8, SLAMF7, TIMP4, SELP, XCL1, PCSK9, IL17C, TEK, CD84, ALCAM, MMP2, PRSS27, TNFRSF10B, AMBP, TNFRSF1A, IL2, TNFRSF14, IL36R, SRC, DCN, BOC, TNFSF14, HSPG2, TNFRSF9, GLO1, CHIT1, CTSL, ACE2, PRELP, MMP9, CA5A, CXCL8, IL13, PTX3, CSF1, IL17A, ITGB1BP2, IL18, IL10RA, CXCL16, AZU1, CCL19, CCL28, CCL11, PRTN3, TREML2, MERTK, FABP2, THBS2, MEPE, MMP12, ANPEP, VSIG2, REN, IL17D, CEACAM8, LTA, GRN, PON3, IDUA, FAS, HAVCR1, CXCL9, IL20RA, RARRES2, CCL20, CDCP1, TFF3, TNFRSF11B, CCL17, VEGFD, THPO, TNFRSF10C, CXCL11, CCL25, CD274, IL1RN, CCL2, IL4, CXCL10, MB, CX3CL1, IL12B, IL33, STAMBP, SULT1A1, TNFRSF10A, IL7, CHI3L1
Column: media-7.xlsx-AKI_-_Bact-Seps-name; media-7.xlsx-AKI_-_Co19-name; media-7.xlsx-Platelet_-_Bact-Seps-name; media-7.xlsx-Platelet_-_Co19-name; media-7.xlsx-PF_-_Bact-Seps-name; and 6 more
Caption: molecules were associated with AKI and 111 molecules associated with platelet count (Figure 4a). 7**6**  Supplementary Table 6: Proteins associated with clinical manifestations COVID-19 ARDS and within Bacterial sepsis-induced ARDS

Genes (58): MMP7, IL1R1, IL33, STAMBP, CPB1, SORT1, SULT1A1, EPHB4, ACE2, TNFSF12, STK4, CPA1, CXCL11, SIRT2, IL17C, IL6R, CXCL5, CCL17, TNFSF13B, TRRAP, IL10, NPPB, CTSD, TGM2, IL7, AXIN1, CTSZ, THPO, IL1R2, GP6, MARCO, TNFSF10, TGFA, SELP, BOC, IKBKG, IL17RA, CCL24, CXCL16, CD244, SRC, IL17A, OSM, ANGPT1, CASP3, CCL13, LIF, PECAM1, IL16, CD40LG, TNFRSF1A, CCL19, TNFRSF1B, TNFRSF13B, CXCL8, LTA, ICAM2, CCL23
Column: media-4.xlsx-Proteomics-name
Caption: annotated by lipid classes, and proteins were annotated using signaling pathways from KEGG [17] (**Supplementary Table 3**)  Supplementary Table 3: Pathways associated with molecules differently abundant between COVID-19 ARDS and Bacterial sepsis-induced ARDS

Paper: PMC9387161
